Paper: PMC11418547
Gene lists read by software from the paper's tables and supplementary files (Rummagene). Names were converted to human gene symbols, whatever the organism studied; row order is not kept.

Column: bmjment-27-1-s001.docx-0-Block
Genes (7): F9, F2, ATP5PF, F8, F3, F5, F7
